Paper: PMC13597423
Gene lists read by software from the paper's tables and supplementary files (Rummagene). Names were converted to human gene symbols, whatever the organism studied; row order is not kept.

Column: DataSheet1.docx-1-Gene_names
Genes (13): ALG13, GLT8D2, HMGCS1, MAP2K1, MFN1, MRPL53, NDC80, RDH14, SCRN2, SEC23B, SMAD2, TOMM40, TRMT1L
